Paper: PMC10253416
Source: Rummagene, which extracts columns of genes from supplementary tables. Genes are given as human symbols even where the study used another organism, and not in the table's order.

Column: ijms-24-09649.pdf-0-Unnamed_1
Genes (18): ATP23 ERCC1 ERCC2 FEN1 LIG1 MPG NEIL2 NTHL1 PNKP POLL RAD51D RAD54L RFC1 SMUG1 TOP3A TREX1 UNG XRCC3

Column: ijms-24-09649.pdf-2-Gene
Genes (10): LIG1 NEIL2 RAD51D RAD54L RFC1 SMUG1 TOP3A TREX1 UNG XRCC3

Column: ijms-24-09649.nxml--Cell_Line
Caption: volume of 25 μL. The following sequences were used as primers (Table 2 and **Table 3**)  Primer sequences were used for the validation of selected DNA repair genes in this studyERCC1ReverseERCC2FEN1MPGNTHL1PNKPPOLLRAD51DRAD54LSMUG1NEIL2TREX1RFC1TOP3AXRCC6P1XRCC3UNGLIG1
Genes (17): ATP23 ERCC2 FEN1 LIG1 MPG NEIL2 NTHL1 PNKP POLL RAD51D RAD54L RFC1 SMUG1 TOP3A TREX1 UNG XRCC3
